Paper: PMC10349994 (part 3 of 7)
Source: Rummagene, which extracts columns of genes from supplementary tables. Genes are given as human symbols even where the study used another organism, and not in the table's order.

Column: media-5.xlsx-D21_IFNvsCtrl_Upstream-Upstream_Regulator
Caption: TNF, TGFβ1, NFκB, based upon the RNA-seq results (Figure 1 – figure supplement 1F; **Figure 1 – source data 5**)
Genes (1124): RHOA, DOCK8, IRAK1BP1, CD28, TAL1, CMTM7, IL18, PLA2R1, CCR6, ROCK2, CRP, CD40LG, RPL13A, TAF6, RB1CC1, RNASE1, DGKZ, IFNG, EEF2K, TNFAIP2, ARL5B, ACTL6A, EP300, GIP, DEK, YWHAZ, SELPLG, TRADD, IKZF2, TGFB1, CTBP1, ADORA2A, SMAD1, PIK3R2, DHCR24, TLN1, CERK, INSR, CHRNA7, PPP3R1, SOD1, VIPR1, NFKB2, CD2, JUN, BICD2, CERS5, C1QA, ENPP7, HSD11B1, PRKAA2, DDIT3, F2RL1, FLT3LG, PRKN, BACH2, KLF5, EIF4EBP1, TBX21, MALT1, HNRNPU, NGLY1, PRKCE, NCOA3, RPSA, IFNA6, DHX9, FOXO4, GLUL, HAVCR2, IRF7, ERG, FGF1, TNFRSF8, IFNK, ANGPT2, ZNF148, SOX3, TRIM24, CNOT7, IFNA4, TAC4, MEF2A, NEK10, TAPBP, EZH2, F2, IL17F, MSC, HMGB1, TNFSF12, TET2, REL, IFNGR1, PRKCB, ZBED2, LEF1, ATG5, IL17A, C5, SHARPIN, RB1, CSF2, KLK1, TIFA, PXDN, SLC15A4, STAB1, AOPEP, EZR, HRAS, ATF2, IL1B, EGF, KDM4D, ITGA6, NR3C2, CD40, MAPK7, PPARGC1A, FADD, SUMO2, SETDB1, PIM2, RUBCN, NELFB, LUM, A4GALT, EIF4G2, CDON, SPAG9, SRPK1, CSF3, ZFP91, CLIP1, CASP3, SGK1, CBX7, MSR1, USP4, AGT, CHKA, WWTR1, TOPBP1, PIK3CG, EBF3, FOXC1, FBXO44, UBE3A, GRN, PIM1, KRAS, PPP2CA, ZFP36, SMC3, FOXP1, EGR2, SERPINB7, NR4A2, SP4, CUL4B, GJC1, HDAC3, CHEK1, AMBRA1, NOTCH4, PCBP2, PIN1, TACR1, USP18, SENP3, SPHK2, PPARG, MLX, ITK, HAVCR1, PTGER2, WNT5A, GLI1, RIDA, GH1, MXD1, RSU1, IRF2, NKX3-1, TOLLIP, PARP14, ATF3, IL21R, CXCR4, KIT, MAX, IL32, TRIM38, DAXX, NCOR1, RBL2, TLR5, GNAS, SELP, DNAJB4, PGF, TRIM37, PIK3R1, PARP9, CLEC4G, EBF1, SQSTM1, NOD1, TAF4B, ACVR1, NEK7, NFATC2, NFKBID, CRY2, LMNA, PLK2, PIWIL4, ABCD2, BRCA1, USF1, TNFSF11, HBB, ZBTB32, IRF9, ESRRB, RAG1, ZNF281, PTGER4, BCL3, ACTB, ITGAM, SIGLEC1, LCOR, SAFB, CLOCK, CXCR2, CDK19, APOA1, CD4, MAPK13, AKT2, SIN3B, LCK, GSTO1, RARB, NCOA1, DEPTOR, PPP3CB, KLF7, PDE4B, OSM, ZNF395, CLEC12A, NUPR1, PIK3CD, MAVS, ABCB4, MERTK, KLF6, SERPINE1, EGR1, IVNS1ABP, ABCD1, RNASEH2B, RPS6KB1, PRKAA1, CCDC88A, CDKN1B, MAPK9, SLC27A1, SOAT1, RNH1, RNASE2, PRNP, FBXO32, GAST, IFNA17, VAV1, RNASEH2A, MAP3K8, F2R, HMGXB4, SOCS1, IFNGR2, VIP, F7, BAK1, XIAP, DUSP11, SPI1, NR4A1, PARP1, PTPN22, CAMP, AXL, TBK1, IKBKG, TRA, IFNE, ZDHHC15, SP2, COL1A2, CEBPE, CDK6, ZNF768, SST, SAMSN1, ACKR1, ST6GAL1, ELAVL1, TNFSF10, IL1R1, TXNIP, KDM4A, KDM1A, IFI16, AIMP1, EPOR, ARNT, C3, TKT, TFPI2, IL26, PKM, TXN, NR1H3, MAP2K3, PAX5, PYHIN1, TCF20, BCL11B, NR4A3, HDAC1, MYB, IL1A, ELF4, HSPG2, ACSL4, FLT3, JUP, FES, MAP2K6, GPR15LG, EIF2AK2, EGFL7, OGA, ZBP1, NFYA, PLK1, FOXO1, JAK3, CREB1, PTP4A1, TYROBP, DICER1, AP3D1, BCOR, TANK, TRB, CXCL10, CDK4, IFNA10, HSF1, ETV7, TCF3, SPARC, FZD1, LTBP1, NLRC5, BTNL2, ANGPTL7, CLEC7A, RNF181, TFF2, FOXD3, MDK, IL38, IRF3, MICU1, IFNA2, TAB1, CTSG, FGD3, IFIH1, FSTL1, SIRT1, CSTB, SP3, MUC2, LIPG, CCND1, SOX11, SPIN1, EIF4A1, SAMHD1, CLDN7, RPTOR, CD47, ALB, TRIM58, ZC3H12A, LTA, NEDD4, RBCK1, RARA, STAT4, CUEDC2, WNT3A, TSPO, IL27, KLF11, MAPKAPK2, LILRB4, POU2F2, STUB1, NTRK1, LILRA2, NR3C1, PNPT1, FGR, IFNB1, CFLAR, FBXW7, UBE2I, SH3KBP1, RAF1, TSC22D3, CEBPA, CRLF2, STAT6, TCF7L2, GATA2, HES5, IL2RA, NPSR1, CDC73, CDC42, TRAF3IP2, SLC22A5, TP63, BLM, MEF2C, TGFA, FPR2, BCL2L11, RBP4, LGALS9, IFNLR1, IFNAR2, PRKCI, ADAM8, IFNL3, RPL22, WNT16, S100A9, TSLP, MAP3K14, SERPING1, HGF, HCAR2, SLIT2, STIM1, GNAQ, LMO2, LTB4R, LAMA5, CD34, PAX3, ETV4, SALL4, CD69, PLAT, PTGS2, SOCS3, ERN1, VEGFA, TNFAIP3, ARID3B, PDLIM2, FN1, PER3, IFT57, STEAP3, ATP8A2, ADCY7, PRL, NRG1, PLA2G7, SPINDOC, HOXA9, OSTM1, FOXP3, IL7, ZNF710, TSC2, SNCA, SMAD7, PRDM5, CCL21, TFPI, HNRNPD, LRP5, RPS6KA4, MTG1, BRD4, BLOC1S5, HSPA9, TAF4, CREBBP, TM4SF5, ZDHHC11, TLR9, MMP13, MAOA, PAGR1, TREM1, MAP3K7, NGEF, MAPK1, FCGR2B, IL1RN, MYOD1, NOTCH1, ATG7, IRAK3, CD14, MTOR, ARHGAP21, LETMD1, PRKACA, KL, KCNJ10, BLOC1S6, IFNA21, ZMPSTE24, MBP, IL20RA, EGFR, IKBKE, CSF1, ACVRL1, FLCN, GNA14, IRF4, TNFRSF1A, SOX14, WT1, PAF1, TFEC, TNFRSF10A, CD180, PLK4, HMG20A, SLC52A1, CLCN3, DPP4, PRMT7, TP53, SMARCA4, IFNL1, IRAK4, NFKB1, ABCB1, AIRE, SLC6A1, TIMP3, TOX, HNF4A, ASCC1, IL13, ZAP70, TERT, FOXO3, CALCA, PAX6, HHEX, TEAD3, STAT1, RAG2, LYN, FZD9, HLX, NOTCH2, SMYD5, POU4F1, PRKCD, CCR2, NFIL3, ZDHHC17, SOD2, RUNX3, CASR, MYC, PIMREG, SHC1, TAFAZZIN, MARK2, ZBTB7A, PTPRC, GMNN, ARID5A, USP19, TRAF5, ZBTB16, PLAU, ACOX1, ESR1, NPM1, TRIM14, PDK2, FABP5, WNT1, ADCYAP1, HIF1A, ELK1, ICOS, IGF2, STOX1, EBI3, LECT2, LRRC32, GLI3, POR, HMOX1, RANBP3L, HTT, FBXO42, TREX1, RGS1, CAMK2G, ZBTB10, CRKL, TLR7, HBP1, NFKBIA, SLC6A4, IL10RB, HSPD1, AR, GPER1, CD274, JUNB, ERN2, ZDHHC20, CTNNBIP1, FOS, ANXA7, SATB1, IFNA8, SYK, MAP2K7, SENP6, PLA2G6, EPO, E2F1, TNK1, GFI1B, APBB1, IL19, LIN28B, MMP2, STAT5B, THRB, STAG2, GATA1, RAPSN, PROCR, STAT5A, S100A8, FFAR3, MKNK1, AATF, LGALS12, FOXM1, TICAM1, NPR1, RELB, MEF2D, OSMR, MNT, KRIT1, PTPN11, NONO, RAC1, MED13, CD27, MYD88, TNFSF14, ATP1B1, MYH6, RYBP, PRDM1, CDKN2A, MAP3K3, EFNA1, ACAN, SP110, HOXA5, PGR, FANCA, IL31RA, F13A1, ACKR2, IRF6, ID3, TEF, SLAMF7, IFITM3, IL10RA, LRRK2, CTLA4, POU2AF1, SLC30A5, THPO, PIP5K1B, SYVN1, CLU, RETN, FCGR2A, CDH13, NCOA2, MAPT, PHF12, LGALS1, NGF, BAP1, CARD9, ITGAL, CHUK, IL6, HSPB2, EFNA4, ATM, BIRC3, BHLHE40, PDK4, MAP2K4, PIK3AP1, CD38, PLCG2, SP1, ELL2, EIF2AK3, PML, SMAD3, CUL3, ZDHHC22, VDR, ISG15, IL12B, CDH5, ZDHHC21, IL2RG, KAT5, IRAK1, DPH5, FLT1, IL11RA, MAGED1, UBA7, EFNA2, LIF, PRKCQ, HOXA6, SOX1, SRCAP, ABCG1, ZNF366, ETS1, HPSE, GSE1, IRF1, IL2, IKBKB, ANG, MAPKAP1, IKZF1, IMMT, KHDRBS2, RAE1, YBX1, SMARCB1, CTF1, NMRAL1, CFTR, IL21, CYBB, GPX1, IGF1, MOV10L1, PHB1, ID2, CTNNB1, ZNF335, TLR2, NKX2-3, NPFF, SFTPA1, GPS2, ORMDL3, IL12A, RIGI, POU5F1, CITED2, TNFSF4, TFEB, CCN1, UHRF2, CPT2, IRF8, SMARCC1, CBX2, LGALS3, MTA3, SOCS2, CD24, TNF, GNB1, FLT4, AP2M1, IRGM, VAV3, CORT, ZNF598, ITPR2, ITGAV, PCGF2, IRF5, PTEN, NEK6, ZC3H14, ERBB2, ABL1, ADIPOR1, TRIM32, ITGB3, ANGPT1, OAS1, COPS5, SMARCA5, SASH1, PIM3, IFNA16, CEBPD, ITCH, CHRNA3, SCARB1, MECOM, P2RY6, MAZ, DNASE2, ATF4, CYBA, FANCD2, IGF2R, PANX1, ECSIT, APOL1, OSCAR, CGAS, GATA3, TNFSF13B, ZSCAN4, ADIPOQ, NFATC1, NR1I3, IL6ST, BRAF, TNFSF13, CEBPB, KLF3, MIF, NTRK2, CISH, BAX, DPYSL2, UGCG, CCL19, STAT3, BTK, EHMT1, ELOA, CBFB, USP25, CD276, IFNA7, APP, CNTF, KPNA4, TRAF6, CLCN1, LPL, TRIM21, ELMO1, NPC1, RNASEL, CCL3, PLTP, ZFPM1, DNMT3A, JAK1, RNF152, RBM5, TCF4, NFAT5, HCAR1, PTPN6, MAP1LC3B, GABPA, SUPT20H, TASL, ATAD3A, IFNW1, DOK2, SPATA2, IL33, IL18R1, GFI1, NAB2, PADI4, ALK, APOE, C3AR1, SELENOS, MMP14, SRC, RNF138, MELK, IL24, RRM2B, FIGLA, PPARD, EIF4E, NLRX1, TSN, NLRP12, SREBF2, P2RX7, ZC3H12C, RAN, IKZF3, RELA, RACK1, TFRC, CD5, SLC9A3, C1QTNF6, SYT11, MAPK14, LIPE, SOX2, SOCS6, PIAS2, TRIM8, BNIP3L, IFNA14, NRAS, PTPRJ, FANCC, AHR, IFNA5, OLR1, EFNA3, IL12RB1, IL22, BCL2L1, VCAN, DUSP1, KITLG, TGM2, MOG, RIPK2, ZBED6, SMAD4, NCF1, SELL, IL27RA, IL15, RBPJ, IL5, ESR2, IRX5, TGFBR2, PTPRE, CACNA1A, NSD2, MFAP4, GAPDH, EPAS1, TLR3, SPON2, IL3, TAC1, ISL1, PTH, RC3H1, OXT, IFNL2, NCSTN, RORA, KLF10, FSCN1, FAS, MYLIP, IL36R, BRCC3, SFRP5, METTL3, STING1, HDAC6, LRBA, NLRP11, DLK1, STRA6, AIM2, VTN, TMOD1, IL6R, MSI1, RUNX1, ATP6V0A2, GPR132, TRPC6, ADAP1, CX3CL1, UCP1, DNMT1, BCL6, IFNAR1, IL23A, CXCL17, CREM, POLG2, RHOB, DCAF1, TAP1, BHLHA15, SMPD1, OPA1, AHNAK, TLR4, SLPI, PPM1L, CLEC10A, IL4, GLIS2, BRD2, RHO, KCNIP3, ZBTB20, TIRAP, LILRA5, BMP7, HVCN1, FGF7, EIF4EBP2, TP73, ERRFI1, SERPINA1, AXIN1, CCL11, SREBF1, HOXA7, PRDM16, HUWE1, EGR3, MET, CLPP, MUC1, TAFA4, PPP1R15A, IFNL4, POU2F1, ATP2B2, STAT2, MTA1, MED1, NASP, CALR, KLF4, GNA15, FASLG, HIC1, STAU1, LDB1, JAG2, RASSF1, RNF111, FOXL2, ITGB2, KLF2, REN, TNFRSF4, CXCL1, IL10, COL18A1, GNB2, NODAL, JAK2, SLAMF9, ITIH1, VASP, SPHK1, LCN2, UCHL1, MMP9, USP22, PRKCA, ABRAXAS2, PF4, MMP8, PTK2B, CD80, PCSK9, NOD2, IL36B, PDK1, NEIL2, TYK2, BPI, SUMO3, CRY1, FGF2

Column: media-5.xlsx-D21_IFN_CAvsIFN_Upstream-Upstream_Regulator
Caption: TNF, TGFβ1, NFκB, based upon the RNA-seq results (Figure 1 – figure supplement 1F; **Figure 1 – source data 5**)
Genes (1302): ZBTB7B, GRK5, APOC1, CDC73, RB1CC1, DUSP5, NAA30, ATP1A1, EGFR, FLT3, CD244, CLCN3, GATA2, RAB11FIP1, CD40LG, TNFSF14, TRAF6, GDF2, SP3, SLC6A1, CTBP2, DICER1, IL1B, STK11, JAK2, STMN1, HDAC1, SAMSN1, VEGFA, YY1, IL20RA, GPBP1, MAP2K4, CYP51A1, TMEM259, LIN28B, ZBTB32, RPS6KA4, GZMB, MAP2K5, CD276, SERPINE1, AGO3, TLR2, CXCR4, CCL3L3, PIK3R2, TGFB1, FGFR3, FZD9, API5, TRIM29, PPARGC1A, KPNB1, KLK6, LAMA5, IL1R1, NCOA2, STIM1, IFNLR1, BECN1, CHKB, HSPH1, CCAR2, TFAP2C, TRA, SUPT20H, CSF1, CST5, ARRB1, CYLD, POR, CCND1, NEK7, FBXO44, RABL6, HMG20A, TREX1, BTK, MAPK8, CTLA4, PIM2, EIF4E, CD5, TOX, FSCN1, WWTR1, REL, CAV1, BCOR, LRRC32, IKBKG, VIP, NKX3-1, SIM1, STEAP3, MBNL1, ZBED2, LTBP1, REN, MEP1B, MDM2, VDR, FOXM1, TP53, WARS1, CBFA2T2, LIMA1, CCR1, IGFBP3, IFNL1, GNA12, ZNF507, NTRK1, MTA3, ZFP36, RPSA, DPP4, ATM, ATP7B, VAV1, TAB1, DCN, ANXA1, MTA1, ICOS, PAX7, DPH5, CASR, CDK2AP1, GATA1, ACACA, AREG, ACSS2, TICAM1, NELFCD, PTGS2, MYSM1, SPI1, EZH2, HAVCR2, ADRA1D, CSF2, SSBP2, CDC20, EHMT1, ST8SIA1, PKD1, FGR, RBCK1, LHX1, GNAS, DNMT3A, KRT19, NODAL, SMARCA1, RET, MICU1, MRTFA, TWIST1, FOXO3, ETV7, PRDM16, TRAF1, MINDY3, SMARCA4, TGFB2, SRI, NR3C2, GPC3, NCR2, LCN2, ITGB3, NRG2, ZUP1, PTEN, SP1, PPT1, CLOCK, RCAN1, F2RL3, GFI1B, AR, MOG, PPARG, CARM1, FZR1, C1QL1, SENP3, RAF1, IL5, SUMO1, MEF2A, HDAC6, BDKRB2, ASCL2, ITGB2, IGF1, NRG1, KDM5B, SIRT1, CFLAR, TNRC6A, IFNA4, HLX, CLDN4, PDGFB, NLRX1, NRAS, ESRRA, FLT1, TBK1, LCK, ADD2, ARHGAP21, IFI16, TSPO, SKP2, PDPK1, BMP15, PRR11, SETD2, MEF2D, CLEC12A, PSMB10, NFATC1, N4BP1, SP110, ARHGDIA, UBE2V1, GJC1, STAB1, GPR15LG, RNF138, PAX5, GPX1, SAA1, BICD2, FANCG, BAK1, BRCA1, JUN, SUZ12, ASAH1, TEAD4, ULBP2, LIF, SFTPA1, PAEP, SOX2, BCL2, IAPP, DRD2, NR4A1, GABARAPL1, BAHCC1, CD28, STAT2, IL25, SERPINB7, FGFR1, AFF4, TRAF3IP2, GATA6, PSEN2, TNFSF11, EBF3, TRIM8, STAU1, STAG2, GPER1, DDB1, UFD1, PEX5L, DNMT1, PRKAA2, VIPR1, TLN1, TLR5, RORA, BLVRA, TCF7L2, PIM3, PLCD1, PSEN1, AIP, CBFB, CASP3, NOTCH2, G6PD, ADRA1A, CCL7, DOK2, IL6, LYN, UCP2, KIF3A, MEOX2, INHBA, CXCL2, MYBL2, ALB, GCLC, NFX1, TCF7, MYF6, HMOX1, IL1RN, IFIH1, ATP8A2, CARD11, MSC, ITGA11, CITED2, TLR9, CHRNA3, RPS6KA2, USP18, CEBPA, ALKBH5, TBX2, PTPN2, SOAT1, EDN1, SP4, RAC2, CLEC2D, MDK, GRIN3A, RBPJ, CDK4, TNFAIP3, EPHA2, BRD7, AGPAT1, PAK1, SST, MMP8, NR1H2, LEPR, OSGIN1, ACVR1C, DOCK8, SREBF2, S1PR2, FLCN, ZMPSTE24, CLEC14A, PML, KRAS, SAFB, GPNMB, ARID1A, ZNF366, IFNK, PPP3CB, IKZF2, SET, FGF1, MARCHF2, DLL4, OSM, TFPI2, DBI, ILF3, ZNF382, TCF4, FOSL1, PROK2, LPIN1, HSPA9, FBXO25, RAN, TNF, HMGB1, CX3CL1, IPMK, IRAK4, ORMDL3, S1PR3, VASP, NPC1, DUSP11, IL12B, CD40, DDIT3, PRKCE, BLACAT1, ELAVL1, NFKBID, RNF139, HSPB8, NBR1, RIPK2, AZGP1, ARTN, LDLR, KCNIP3, ELMO1, IL27RA, IFNL2, FGF2, BRD4, KPNA4, NPPB, STIM2, CCR2, HNRNPD, FGF4, NGFR, FUS, EGR1, PARP2, CXCL12, INSIG2, PAF1, MMP1, TCOF1, PRKCA, MYOD1, IL18, MAPK7, ECSIT, NME1, ADCYAP1R1, ID3, ZBED6, CTSB, MAP3K7, SERPINF1, ELK1, PRDM1, TIGIT, MAPK14, NFYB, JUND, GRHL2, NQO1, TLR7, ELOVL5, PRKCI, EWSR1, PDE8A, CYB561A3, PRKAR1A, NR1H3, TICAM2, TNFRSF1A, PSMD10, INTS11, JAG1, CCL5, BOK, S100A8, IL13, IL27, MFAP4, TRAF3IP3, ITK, RAP1GAP, TFE3, GLUL, ZBTB17, ZBP1, PRKCQ, CLIP1, EDN3, PARP9, GH1, SHC1, HPGDS, G0S2, RNASEL, TKT, MPZ, HRAS, PIMREG, PTP4A1, ONECUT1, TASL, PTPRR, ARID5A, COL4A1, LTBP4, CASP1, STAT6, SNAI1, LIPG, HTT, LMO2, UHRF2, MC1R, RUBCN, VHL, DYSF, PAK2, GFI1, TUG1, RAC1, OSMR, ACACB, AIMP1, AHR, ZBTB20, CDK19, ULBP1, AKT1, RBM5, PPARD, RNF20, GAB1, CLEC4M, FZD7, LRBA, NR3C1, IRAK3, POU2F2, CCN1, CHRM1, F2, PRMT7, LIPE, PTX3, CLEC11A, IRAK1, ROR1, RUNX1, BMPER, MLXIPL, HSPG2, FN1, LETMD1, PRL, TSC1, NUPR1, EIF2AK4, ITCH, MBOAT7, YARS1, PSMB9, CYTH1, NEIL2, KLF15, ARNT2, POU2AF1, IL1A, KITLG, WWP2, ATN1, SPP1, STUB1, EPO, PTH, JAK3, HFE, SKA3, CREB1, TAL1, PTGER4, LEF1, SPRY2, C1QTNF6, DNAJB4, CISH, CCL3, AGO4, JARID2, DCTN4, CTSZ, GNLY, GATA3, SH3TC2, TWIST2, AKAP13, AKT2, USP22, BRD2, PRKCD, CTNNBIP1, CD69, AGT, EBI3, NGLY1, TSC2, HBEGF, PRNP, LPL, IFNG, SOCS1, ARF6, NTRK2, PLAU, FOXA1, S1PR1, NFATC3, RBL1, TBX21, KLF10, SMAD7, SELPLG, PTPN6, SCD, A4GALT, FBXL16, GPS2, TGFBR1, ATF2, CSF3, PLA2G10, MTOR, ZBTB10, HSPA5, CNTN1, RACK1, SOCS2, DAB2IP, CAB39L, IRF2, GLI1, NFE2L2, RNASEH2B, CLEC2A, PRKCB, TSC22D3, ITGAX, RND3, SOX4, CRY2, IRS2, CD44, FGF9, PTK2B, THPO, ACVRL1, GAB2, PRKAR2B, NF2, ALCAM, ABCD1, WWC1, SIRT6, EFEMP1, S100A9, IMMT, BMI1, XDH, RIGI, NCOA3, NOTCH4, TRPM3, DYRK1A, TREM1, RNF181, MAFB, COL1A1, IL15, SMPD1, TNFRSF13B, BNIP3L, CCN6, ZEB2, DAXX, GCG, NFYA, IL22, CDC14A, GNB1, TCF12, FOXL2, NFAT5, IKZF3, SPHK1, EIF4A3, IL10RB, CNR2, MST1R, SPON2, SCARB1, FGD3, UBE2I, VCAN, SASH1, COL18A1, TNFSF13B, ITGAM, MAPK9, IGFBP2, LAPTM4B, PLK2, CSF2RB, STING1, LILRB1, CLDN3, SLC15A4, IL6ST, RTKN, EEF1D, PPARA, PLEC, PHF6, TLR4, MET, JUNB, FOXO1, GHR, ETS2, KRT17, XBP1, CLU, FGF7, NOD2, KIT, ICAM1, NSD2, ANG, ELOA, CDK6, KCNN4, CNTF, ADGRE2, CHUK, NFKBIA, SMAD4, PGR, IKZF1, MTPN, DDX5, MAP3K3, GNL3, SPOP, ERRFI1, CIP2A, PIM1, EIF4EBP1, BTNL2, UBA7, RNF185, NPSR1, IKBKE, USP19, SLC16A3, TFAP2A, PACS1, FOXO4, RPS6KA3, POU5F1, MAPK1, E2F3, ADRB3, MIF, PLA2G6, RETN, FDFT1, TACR1, HMGA1, CD209, CUL4A, CRKL, NOD1, PLA2G4A, CD34, ISG15, WNT5A, TRAF3, GIP, YY1AP1, MVP, APP, FGF10, VAV3, AFF1, TET2, CYSLTR1, SELL, TERT, CAMK4, LRRC8E, ELOVL3, MYCL, FUT8, MED1, IL26, PTPRC, TAF6, BMAL1, NFKBIB, EPHA4, CSF3R, KLF5, IL2RG, IKBKB, GABARAP, ADORA3, RHEB, EPOR, ERN2, CD24, FANCC, SYVN1, FADD, STX2, NPM1, CYB5R4, KLF3, MYC, NEK6, CDH1, HOXA9, SAMHD1, CEMIP, SLC22A5, STAT5A, JMY, EIF6, MAPK12, PPARGC1B, NFKB2, TNFAIP2, MALT1, TCF3, PIK3R1, CSF1R, FCER1G, IFNE, A2M, FANCA, ACTL6A, IGFBP5, SPIB, C3AR1, SRF, SGPP2, APOA1, PGF, NELFE, TRIM21, LITAF, MAP3K8, BIRC3, DRAP1, CXCL3, GTF2I, TRIM38, CFTR, PPP2CA, PCM1, IFT88, IGFBP7, TP73, NLRP3, CORT, MXD1, E2F4, GNAI3, TGFBR2, PDE4A, RELB, CAMKK1, IFNB1, BHLHE40, BPIFB1, ARRB2, PLK4, GNAI2, TOR2A, KDM1A, ATIC, RPS6KB1, IL18R1, MMP14, RASSF1, YAP1, MAPK13, VSX2, HCAR1, LMNB1, IRAK1BP1, IDO1, MUC1, EGF, FCGR2A, BDNF, ESR2, MAP3K14, STK4, NCF1, MYB, HSF1, FLT3LG, IRF3, OMG, FOXA2, SLC13A1, CRY1, NDRG1, CACTIN, EBF1, CREBBP, OGA, KLF2, GRP, POU2F1, RGS19, BRAF, CENPN, IFNGR1, USF2, APC, CAMP, SERPING1, ANGPT2, PIK3CD, LARP1, IL12A, TXN, CDKN2A, HIVEP2, ELOVL2, RNASE2, CDKN1B, TAFA4, CDKN1A, EGFL7, GNA14, CACNA1A, MFAP2, VCP, FCGR2B, MPL, RNASE1, EIF2AK2, OTULIN, RBL2, TRADD, CALCR, TRIM24, HDAC3, NPC2, GNA15, IL24, E2F1, ELK4, SLPI, FGF5, PXDN, NONO, PPP1R1B, FBXW7, SFRP1, SNX6, TIMP3, GAST, FCER2, FBXO42, USP8, NR1D1, GGA3, ZEB1, WBP2, IFNA2, DEF6, TRAF5, IRF4, RPS6KA1, PLAUR, UCHL1, TSLP, RHOA, SHH, GNAQ, NANOG, SIRT2, PDK1, ALOX5, GFRA2, MFSD2A, MYD88, STAT3, TNFRSF8, SIGLEC1, ERBB2, CTBP1, CCL2, SMC1A, PDX1, PIK3CG, RPL23A, IL33, MAP1S, NCOA1, PLCG2, GPRC6A, CERK, IL4, HNF4A, NEU1, NGF, ESR1, MED26, SOX11, PTP4A3, SNCA, ADCYAP1, MKNK1, TRIM32, HGF, MRTFB, DHCR7, CNOT7, BCL3, NEU3, NPLOC4, GDF9, F7, APOE, NAB2, PI3, RGS10, SQSTM1, STAT5B, WT1, DEPTOR, SRC, CTSG, FUT7, STRA6, ZNF710, SMYD5, SLC40A1, HIF1A, EP300, BCL2L11, MAPK3, INS, ETV1, CCR5, SYK, TLR3, TP63, OAS1, PLD1, EIF4EBP2, TF, CHD4, LGALS1, RELA, ATF3, ABCB4, CEBPB, ZBTB16, DUSP16, MLLT3, STAP2, ELL2, IRF1, DNMT3B, HES5, BACH2, CD3E, TRB, FGF21, ERG, ACP1, IL10, ABCB1, GNB2, PARP1, ZBTB7A, KLRB1, APEX1, PFKFB3, CUL1, METTL3, CREB3L2, BCL6, IL7, ARNT, STAMBP, ING4, HAVCR1, CGAS, SLC2A5, GABARAPL2, HDAC5, LMNA, ESRP2, RPS6KA5, JAK1, HSD11B1, IRF9, NMRAL1, IL11RA, SLAMF7, SOCS3, LEP, CALCA, ATF4, TAFAZZIN, PRKCZ, AIM2, FAS, DUSP1, RB1, ATG5, CTCF, CTNNB1, CMTM7, CDC6, CYTH3, NKX2-3, LAS1L, ZC3H12A, NDST1, FOS, COPS8, SMARCA5, VTCN1, SIRPA, STAT1, MAPKAPK2, IFNAR1, MAFF, LAMP2, NFATC2, FOXC1, RUVBL1, EZR, MIEF2, HSPD1, PAX3, TRIM28, TNFSF10, KLB, CYBB, RRP1B, NOTCH1, CKLF, KLF6, SGPL1, NR2F1, BAG1, MMP13, IL17F, SIRT3, IL21, HOXA11, OPA1, CFL1, ZNF467, BAX, ATF7, RPTOR, IL2, WAS, ITGB1, CDC42, LECT2, COPS6, ETS1, PF4, PTP4A2, EIF2AK3, TGFB3, BMP10, TIRAP, RARA, GLI2, ITGAV, DGKA, ATG7, TGM2, MBTPS1, CCK, SMAD3, CREM, SENP1, GPR183, INSR, RPL5, IL6R, FASN, FOXF1, PRDM5, CD38, MAP2K1, TRIM37, TNFSF13, NFKB1, IL17A, IDH2, TOP2A, CYP19A1, HOXA3, TOLLIP, KCNE3, DYNLL1, RNASEH2A, SIN3B, SMAD2, INSIG1, PTPRJ, COPS5, CARD9, PROM1, MXI1, TXNIP, HOXB4, DGCR8, FOXP3, MITF, ELL, SMARCE1, SPTBN1, PTGFR, KLF11, EGR3, ADIPOQ, ADAM8, STAT4, HLF, DACH1, CD14, IL31, POMC, ID2, LDB1, EGR2, ADAP1, TARDBP, CD2, MSR1, IRF5, RC3H1, TRIM14, MAF, CSF2RA, MCAM, HBB, PCGF2, NCOR2, IL9, HERC5, HSPB6, TFRC, IRF7, TIFA, TFAP4, SPHK2, IL3, SFN, PUF60, TRAF2, PRKAG3, TNFRSF13C, IRGM, UPF1, SMPD3, MAVS, GNG2, ACKR2, CPT1B, CHEK1, NELFA, NOSIP, QKI, SCAP, DRD1, ITGAL, GLI3, RETNLB, PLK1, FEM1A, CD4, PNPT1, ETV4, RUNX2, NPY, ETV5, OCLN, WNT1, SREBF1, ENPP7, C5, SATB1, HMGXB4, XIAP, GHRHR, GPR132, IRF8, FASLG, IL32, FKBP5, LGALS3, NCR3, TRIL, SELP, NHERF2, IFNL4, CDK2, MANF, COMMD1, CDK9

Column: media-1.xlsx-Differentially_IFN-responsive-Up_in_D21_and_T21
Caption: is shown in Figure 1A, with data for all genes across all conditions in **Figure 1 – source data 1**
Genes (1011): BMP8A, STK17A, ATP2B1, OSBPL9, BIK, SEMA4B, B4GALT1, ILK, XRN1, MYCL, HIBCH, RNF114, CSF3R, TRAPPC14, GSTK1, NOMO1, NUCB1, PRDM1, CALM1, UBOX5, HNRNPF, L3MBTL3, RNF111, FAM222B, HELZ2, DAAM1, AFTPH, KTI12, SOCS1, FCHSD2, CXorf38, CNR1, FRMD6, MARCKS, NAA25, GCH1, ATP2B4, TRIM21, MAP10, ASCC2, SLFN11, APOBR, CEP192, RGS19, JMJD6, CMPK2, IL18BP, TRIM14, RABEP2, TNF, C4B, ZC3H3, GMCL1, FAM91A1, MYO1E, LYSMD4, BATF3, LDLRAP1, OTUD4, ETV7, ECM1, PLEKHH3, LMTK2, FNDC3B, B4GALT5, DIPK2A, CDR2, GLIPR2, KARS1, LONRF1, PHF11, CORO2A, CGAS, SLC37A1, PLXNC1, RMI2, SIGLEC12, BTN3A1, TMX4, SNX9, CYBRD1, SHFL, KPTN, RNF24, SYPL1, CNGA4, SERPING1, TLK2, GPR25, STAT3, FNDC11, SOD2, HSBP1L1, KLF13, PRRG4, TNPO2, RESF1, KLLN, MED15, LPAR5, TPST2, UGDH, FAM174B, VMP1, DDI2, DCP1A, NEXN, SPINT1, NAXD, MLKL, GBP6, DNAH8, TAF4B, KANK2, ID3, KCTD14, EEIG1, C1R, SIT1, LBH, EVI2B, ELOVL7, TRAF5, RBMX2, THEMIS2, AMER1, ZNF737, UBFD1, TNFRSF13C, PARP8, KIF1B, JAK2, IFI44, TBX21, PLEKHG6, CNNM4, TNS3, APOL6, GPER1, SLC9A8, TBCC, RIPK2, ARHGEF37, SNAI3, P2RX7, RGCC, SCO2, SLC71A1, LATS1, LRRC3, PGAP1, MDGA1, NTRK2, ZNF48, SIDT1, ZNF443, TFAP2E, RIGI, ZRSR2, L3HYPDH, APOL4, SLC35H1, APOL1, TSPAN17, ISOC1, DNAJA1, SLC6A4, MCOLN2, XAF1, ETS2, SLC2A3, HOMEZ, DDX23, XBP1, DHX35, LGALS9, SP110, SLAMF8, NUDT13, MATN4, PLEC, CDKN1A, ZFP69B, DEPDC7, REXO1, SAMHD1, NUDT15, BRD2, SETD2, GCLM, CHST7, MARK2, TBKBP1, PGPEP1, CISH, PDIA3, MAPK14, ZNF112, CLMN, B4GALT3, ALPK1, FGR, IL7R, TSR1, WARS1, PXK, SLIT1, TMEM35B, MAP3K14, SNX27, SV2B, PCNX1, SLC25A34, INAFM1, NMI, IL12RB2, ING2, SRRM1, PTPN2, TRAFD1, HELB, LMO4, IFITM1, CCDC134, ARHGEF11, PSMA2, RTL3, MOAP1, GBP5, ABHD16A, PSEN2, CASP7, RBMXL1, CDC42SE2, RIPK4, LAP3, GOSR2, RNF115, CARD16, OR2T3, UBD, CALHM2, PBXIP1, IFI44L, MVP, IL12A, IFI30, CSF1, ENDOD1, GPLD1, SLC25A22, PMEPA1, TCEAL8, P2RY1, CORO1C, SLC35F6, ACIN1, INPP5B, CEP68, SEC24A, ZNF10, MCL1, DDX60, SPIB, EPB41L4B, ADGRF3, RIMBP3C, CCDC9, CBX7, SAMD9L, AIM2, UBE2H, CXCR5, B3GNT8, TNFRSF11A, SLC9B2, RAB35, LDLRAD4, WDR64, CTNNB1, RORA, CXXC5, IL16, NDST2, SOX4, PANX1, TMEM179B, MED28, BLCAP, NAB2, DAPK2, TMEM106A, MAX, MIDEAS, HSD3B7, SNX22, WDFY1, NT5E, SLCO5A1, TAF8, STN1, KDM6A, PAWR, CNOT4, STAT1, TENT4A, KDM4A, IFI16, CD274, RBCK1, SYNE3, BTN2A1, AHR, KATNAL1, WDR25, IER5, BICRA, TBC1D12, PGLYRP4, BATF2, ACSL5, CCNG2, MEOX1, CASP4, IRF8, PLPP1, TLE3, WTAP, SEPTIN4, GRAMD4, SLFN5, NFIX, TOR4A, TSC22D4, RNF122, GNB4, PER1, MED13L, CHSY1, BTN3A3, LIMK2, FLCN, RDH14, NPC1, PSMB9, LDLR, GNG2, LINS1, SPATS2, CLEC2B, SLC16A14, BCL2L14, RBM4, USP48, EIF4A3, PIM1, EEF2K, FCRLB, RBM4B, FAM168A, KCTD7, PTPN22, ASPHD2, CHD8, PAPSS2, SIK1, RNASEL, ISG20, MARF1, NUDCD1, ZBED2, GADD45B, WWC3, MX1, BLOC1S5, SNX25, PDE4A, MRPL44, GIMAP2, CCDC126, BAZ2A, KLHDC7B, ST3GAL4, PHLDA1, CXCL10, SNX4, EPHB6, CES2, ZNF655, KCNN3, BPGM, ZFAND5, GOLIM4, SLC7A7, RGL1, POLR3D, EZH2, OASL, FAM220A, CTSA, BCL3, KCMF1, SEC14L1, GTPBP8, GABARAPL1, FBXO6, LRRC25, STX6, ICAM1, SECTM1, LIPH, TBC1D10C, LAG3, TLR9, RRBP1, FZD2, NUDT4, LITAF, ZNF697, NFKB1, C4B_2, ARHGAP30, BAK1, RHNO1, PDCD4, ABCB9, TRIM25, TRIM26, XCL1, BCL6, DCBLD1, GPR183, TIA1, CMTR1, MUC1, BBX, IFT70A, MAP3K1, AKAP19, SGMS1, PITPNC1, CCDC110, P2RX4, COG1, TGFB3, UNC119B, CPPED1, BST2, RALB, GPAM, IRF9, DYNLT1, USF1, TIGD2, ATXN7, CDON, TEX261, DDIT4, UBALD2, GNL3, CNOT3, IFI35, MGAT5, CLIP1, ANKFY1, DNAAF2, TYMP, TGM2, SRPRA, CCSAP, RNASE6, MLX, RNF125, FZD3, JARID2, PARP14, ANK2, PRPF3, KCNC4, PANK1, MYH7, NEURL3, TRIM69, RNF213, GSDMB, GADD45A, B3GALNT2, HM13, CCSER2, POPDC1, DRAM1, STIM1, SNX30, FAM217B, IL10, FBH1, ETNK1, GPR141, C4A, APOBEC3G, ST3GAL1, UBA7, BTLA, MAP3K12, ZFYVE26, CEP57, GLIPR1, CD38, MOB3C, PTGR3, EAF1, TRIM8, DNPEP, RETREG2, GBP1, TMEM14C, KMT2B, REST, MLLT6, PLEKHM2, SLFN12L, SORBS2, KCTD12, TPBG, STUM, ADORA2A, RTP4, BTN3A2, SLC25A44, SDE2, GABARAPL2, RAB9A, CNDP2, SHISA3, TAPBPL, SOCS3, AFF1, PARP12, DDHD1, SGSH, RGS1, SCIMP, CTRL, OAS1, PLEKHF2, C19orf12, NR3C1, TRIM5, HYCC1, CEBPA, KLF5, TMEM222, RERE, IGFLR1, PTPN1, TXNL4B, MOV10, TMEM154, TLR7, CERS2, CISD2, TP53BP2, GALT, COL4A4, ABLIM1, HYLS1, CHKB, SHROOM3, FAM117B, EEIG2, NAPA, MSRB1, DENND2B, MICB, CXXC4, NUB1, ASXL2, OPRK1, CXCL9, HGF, UBE4B, RPA2, MNX1, INTS12, TDRD7, CASZ1, SP100, SSBP4, KIFBP, ISG20L2, LRRC61, SOS2, PPP3CA, DHX8, TULP3, TMEM51, OLFM2, RBM22, UBE3B, TRIM13, PRRT2, CARS1, ENPP2, LGALS3BP, INKA1, MAGEF1, N4BP3, MTF1, GBP3, ARRDC3, ANAPC16, ZFY, CCPG1, METTL21A, RHBDD1, KLF7, HLA-F, CASP10, DTX3L, RUNX1, TET1, GDPGP1, POLR3A, FANCC, VSIR, DRAM2, ARMH1, SSTR3, TAP2, PRKCH, CHST2, EVI2A, LAT2, JAK3, KLHL24, CD72, PARP9, FAM193B, ARHGAP27, MIOS, TSC22D3, NCK2, IL27RA, ABCB1, TASOR2, OAS2, IL15RA, SMPDL3B, ORMDL3, IFIT3, RHOBTB3, MTMR10, KDSR, IFIT2, IRF2, CPT1B, FRAT2, SLAMF1, CCDC112, KLHL14, SLC5A3, SP140L, DTNBP1, STAU1, CIBAR1, IRF7, RNF31, ITK, TGFBR3, PSME2, TNFRSF19, GPR135, DRC4, ZFP36, NCR3LG1, CYRIA, TASL, MAU2, TMEM63B, SART3, TAPBP, NAGK, SCYL3, SETDB1, BAZ1A, APLF, HDIP1, MIIP, TAP1, EFR3B, AGPAT3, CREM, ABI2, KCP, FIG4, MAP2K3, HDAC4, FBXL20, BICDL1, FBXO7, ZNF710, MEGF9, TCEANC2, LRIG1, SUSD6, IRS1, ZNF253, PGBD3, STARD8, TGFB1, ANXA2R, SLC16A10, IRF1, NHLRC3, DENND5A, TBX19, IQCE, HNRNPA1L2, SUN2, DOP1A, TSC22D1, ARSK, TM9SF4, MIEF2, ADPRS, PCNX3, GBP7, ATF3, PCYT1A, C1orf159, MICA, ERAP2, IRAK2, FHAD1, MARCHF3, LMF2, HK1, DOCK10, FYN, SIGLEC6, LEMD2, LARP4B, TOMM40L, RSAD2, FZD5, SLA, RFX3, SLC66A1, JMY, FAM43A, STAT2, GATD3, PRAG1, SCHIP1, ERMP1, STK32C, PUS3, PTK2B, CACNA1A, IFNGR1, STX17, CALD1, SESN3, ERVK3-1, SFMBT2, GBP2, ZNF823, CD6, ETHE1, ADAR, HAPLN3, PML, MAFF, AMIGO1, DDR1, CLIC2, ZNF445, SCO1, RAB29, RIMBP3B, CYTH4, CD79B, TMT1A, ZC3HAV1, ZSCAN31, OGFR, GPCPD1, CITED2, RMC1, FBXL3, AP1S3, STX11, LDLRAD2, CD19, MYBL1, GIMAP7, PEX11B, SLC33A1, NECAP1, TNRC6B, TNFSF13B, TXLNA, GTPBP1, SLC41A2, C5orf15, TESK2, TK2, DYRK2, PLAAT2, CHST12, PIM2, SGPP2, CEBPB, MPHOSPH8, ATP6V1B2, NANOS1, EDNRA, SAMD4A, FAM161A, CCND2, HEG1, IL23A, HINFP, GIPC2, WWC1, SLC31A2, TOR3A, ETV6, THTPA, ZFP30, EPSTI1, BCAT1, CHMP5, CEPT1, TEP1, GSDMD, MRPL32, INIP, NXPE3, WAS, CERK, GZF1, SEC14L2, ZNF267, TOR1AIP1, CARD6, FNBP4, DBP, APOBEC3F, PIK3R1, RAPGEF5, PHACTR4, TMEM41A, GAS6, CIMAP3, ADPGK, PLAGL2, PI4K2A, CD109, FBXO10, FMO4, PGS1, ACSS2, ZNFX1, NEDD9, USP18, CDC26, CBX2, CCZ1B, STRN4, APOBEC3D, PIP4P1, IFI6, LOC110384692, SP140, IFITM2, TCIRG1, TIMD4, TOP1, MEF2C, PRPSAP2, PLSCR1, CSNK1G1, CCL25, DOK2, CYB5R5, STX18, SYNRG, MNDA, SAMD5, NEIL3, NLRC3, CDIPT, GCNT2, ARHGEF3, TIPE2, OAS3, TMUB2, CTSO, KMT2A, SAMD4B, BANP, H6PD, SACK1D, HLA-E, CBX8, ARHGAP24, INPP1, ATXN1, GUCD1, MPEG1, CREBRF, CEP104, MITD1, RAD9A, RMDN3, ADIPOR2, IGSF9B, PLA2G12A, LPAR1, APOL2, MMP25, RUFY4, SIGLEC10, GBP4, CHST10, PPP3CC, FBXO25, CUEDC1, APOL3, ST6GALNAC4, TARS3, SMIM14, IFITM3, DAB2IP, SLC25A30, ABCD2, PSMB8, C2orf81, IKZF3, ELF4, GCSAM, CIMAP1B, DUSP5, STOML1, PIAS2, FHL3, PLAT, TMEM140, KCNK1, BTG1, USP42, PLEKHA1, ANKRD34A, SLC25A28, PSMB10, ZNF763, IRF5, DESI1, NDUFAF6, DNAJC5B, LPIN2, PSMA5, MYD88, TRIM56, MCU, INKA2, UGT2B17, NAA60, MR1, ATRNL1, PARP10, RCL1, CXCL11, SMG1, IFIT5, ACP6, ENC1, TFEC, EYA3, ZNF33B, UBE2L6, RC3H2, ZBTB1, TP53INP1, KLHDC2, LACTB, ZC3H7B, LAMP3, SIK2, JADE1, DNMBP, CLSTN3, P2RY10, TNFSF10, SBNO2, SIK3, IFI27, NLRC5, XKR8, PRX, RHEBL1, RUNX3, SH3BP2, ZBTB17, ZC3H14, USP6NL, CDK19, PHACTR1, KIAA0040, KLF10
